Gene lists read by software from the paper's tables and supplementary files (Rummagene). Names were converted to human gene symbols, whatever the organism studied; row order is not kept.

Genes (27): SGK1, FHL1, CRIM1, ROCK1, SCN10A, GSTT2, CDKL1, ECE1, TP53, SLC5A11, PPP1CC, SMAD1, SLC12A3, SLC17A8, DARS1, ACSM3, ANXA1, CYP11B2, SOD3, NEDD4, WWP2, LGR4, KCNJ1, HP, HBG1, LPL, ATP6V1F
Column: v1.xml-Table_1-Gene_ID

Genes (28): ADD1, ACTN3, WSB1, SLC4A2, IGF2, ADRA1A, RAMP2, SLC14A2, CLCNKB, APOH, ALB, RENBP, SLN, KNG1, SMAD2, WNK4, AGXT, GAL, TRH, SLC17A3, ARHGAP29, JCHAIN, AVP, PSAT1, SLC4A1, PRCP, COL1A1, SCNN1A
Column: v1.xml-Table_2-Gene_ID

Genes (53): CLTRN, TPM3, LGALS1, TIMP1, AQP1, KLK1, AQP3, SLC12A1, KCMF1, BCL2L1, GJA5, GCGR, AQP2, SOD2, ITM2B, MAF, CAT, HMOX2, PRSS8, GGT1, H2AZ1, ATP1A1, PTH1R, GNS, PRDX3, TMCO1, AVPR2, SLC17A2, WWP1, PPP1CA, SOD1, AGT, RAB11B, ATP6V1A, GNAS, VEGFB, MDH1, HBA1, UMOD, PHGDH, RAC1, SLC17A1, NHERF2, TPM2, TXN2, LAPTM4A, VEGFA, IGF1, RHOA, CALR, NHERF1, ATP1B1, ACE
Column: v1.xml-Table_3-Gene_ID

Paper: PMC3557854
